Source: Rummagene, which extracts columns of genes from supplementary tables. Genes are given as human symbols even where the study used another organism, and not in the table's order.

Genes (45): ACSF3 API5 CCNE1 CCNYL1 CDC42BPA COG7 CPSF6 DHTKD1 DNMT3A DOCK6 EIF2A FADS3 GFPT1 H2AC8 H3-3B HOOK3 KARS1 KRAS MCAT MELTF MOV10 NAMPT NDUFS2 NPLOC4 NSDHL NUP98 PHLPP1 PPP2R1A PRPF6 PTPN11 PUS1 RANBP2 RNF10 RNF149 RNF213 RPS13 SIN3A SKIC2 SLC71A2 TGFBRAP1 TP53 TUBGCP2 USP11 USP37 WDFY1
Column: v1.xml-Table_1-Gene_name

Paper: PMC8680775
